Paper: PMC6781325
Gene lists read by software from the paper's tables and supplementary files (Rummagene). Names were converted to human gene symbols, whatever the organism studied; row order is not kept.

Column: pharmaceutics-11-00454.nxml--Gene
Caption: in about 7 of the 12 calculations per gene. A summary is given in **Table 4**  Overexpressed GPCRs in ovarian cancer tissue detected by GPL570 microarray. Selected genes showed mean fold induction of ≥3.0, and ≥3.0 fold induction in at least four independent calculations (indicated in bold); p-values are indicated in brackets with 0.00 < 0.005ADGRG1ADGRG2CXCR4GABBR1, UBDGPR39LGR6LPAR3OXTRPTH2R
Genes (8): ADGRG1, ADGRG2, CXCR4, GPR39, LGR6, LPAR3, OXTR, PTH2R
